Paper: PMC12002942
Source: Rummagene, which extracts columns of genes from supplementary tables. Genes are given as human symbols even where the study used another organism, and not in the table's order.

Column: mmc1.docx-1-Human
Genes (5): GAPDH IL10 IL1RN IL6 VEGFA
